Paper: PMC7838281 (part 1 of 3)
Gene lists read by software from the paper's tables and supplementary files (Rummagene). Names were converted to human gene symbols, whatever the organism studied; row order is not kept.

Column: 41598_2021_81933_MOESM3_ESM.xlsx-DE_genes_-_upregulated-Unnamed_1
Caption: Supplementary Table 1
Genes (823): ABCA7, ABCG1, ABRAXAS1, ACADVL, ACE, ACKR3, ACP5, ACSF2, ACSS2, ACVRL1, ADA, ADAM19, ADAMTS1, ADAMTS4, ADAMTS7, ADAMTS9, ADCY4, ADD3, ADGRA2, ADGRL1, ADGRL4, AFAP1L1, AFDN, AFMID, AGRN, AHNAK2, AHRR, AK3, AKT3, ALDH1A1, ALDH2, ANGEL1, ANGPTL4, ANKRA2, ANKRD10, ANKRD28, ANPEP, ANTXR1, APOLD1, APP, ARAP1, ARF5, ARFIP1, ARHGAP27, ARHGAP28, ARHGEF17, ARHGEF40, ARL10, ARL4A, ARRB1, ARRDC2, ARRDC3, ARSA, ARSD, ASAP3, ATG16L2, ATM, ATP13A2, ATP6V0A1, ATP7B, ATP8B2, ATRAID, ATXN1, B2M, BAALC, BACE2, BBS2, BBS9, BCAS3, BCAT1, BCL6B, BHLHE40, BLTP1, BMERB1, BMF, BNIP3L, BRWD1, BST2, BTG1, BTG2, C1RL, CA8, CALCOCO1, CALCRL, CAMK2D, CAPN5, CAPRIN2, CARD10, CARD8, CBLB, CCDC191, CCDC9B, CCL2, CCNG1, CCNI, CCNL1, CCNL2, CD109, CD276, CD63, CD9, CD93, CDC42EP3, CDC42EP5, CDH13, CDKN1A, CELSR1, CEMIP2, CEP68, CERCAM, CFAP54, CFH, CHMP5, CHP1, CHST15, CLEC14A, CLIP2, CLIP3, CLSTN3, CMIP, CMKLR1, CNOT12, CNOT6L, COL18A1, COL4A1, COL4A2, COL4A5, COL5A2, COL6A1, CORO1B, COX5B, CPD, CPEB2, CPNE5, CPNE8, CPT1C, CPXM2, CREBRF, CRIP2, CRTAP, CRYL1, CSF2RB, CSRNP1, CTBS, CTIF, CTSB, CTSF, CUL7, CUL9, CXCR4, CXXC5, CXorf38, CYP1A1, CYRIA, DAAM1, DCAF10, DCBLD1, DCHS1, DDAH2, DDIT4, DDR1, DDX17, DDX39B, DEAF1, DENND3, DENND4C, DGKA, DGKH, DGLUCY, DHX32, DIAPH2, DISC1, DKK3, DLG4, DLL1, DMTF1, DNAH1, DNAJC18, DNHD1, DNMBP, DOCK4, DOCK6, DUSP1, DUSP10, DUSP4, DUSP5, DYM, DYNC2LI1, DYSF, ECPAS, EDC3, EDIL3, EEF1A1, EEF2, EEIG1, EFEMP2, EGFL7, EGFR, EGR1, EIF3E, EIF4A2, ELK3, EML1, EML3, ENDOV, ENTPD1, EPS15, EPS8L2, ERMP1, ERN1, ESYT2, ETS1, EXOC4, EXT2, EZH1, F11R, F2RL3, FAM131A, FAM171B, FAM174B, FAM78A, FAM8A1, FBN1, FBXL17, FBXL20, FBXO38, FCGRT, FCHO2, FCHSD1, FGD6, FHIP2A, FHL1, FIGNL2, FKBP1A, FKBP8, FMNL3, FN1, FNDC3A, FNDC4, FOS, FOSL2, FRMD6, FRY, FSCN1, FTL, FYCO1, GAA, GABBR1, GABRE, GALNS, GALNT1, GAS6, GBA2, GBP2, GCOM1, GGA3, GLI4, GLIS2, GLS, GNG11, GNS, GPR162, GRAMD1A, GRK5, GRN, GSN, H6PD, HADHB, HBP1, HDAC5, HEBP2, HECA, HECW2, HEXA, HEY1, HGF, HGSNAT, HID1, HIF3A, HIP1R, HIVEP2, HLA-A, HLA-B, HLA-E, HLX, HMCN1, HOOK3, HSD17B14, HSD3B7, HSPG2, HTRA1, HTT, HYAL2, ICA1, ICAM1, IDS, IER2, IER3, IFNGR1, IFT43, IGBP1, IGF2R, IGFBP7, IL32, IL33, IL4R, IL6ST, INPP5D, INTS8, IRF2BPL, IRF6, ISG20, ITFG1, ITGA10, ITGA11, ITGA2, ITGAV, ITGB4, ITPKB, ITPRID2, ITPRIP, IVNS1ABP, JAM3, JMY, JUNB, JUND, JUP, KALRN, KANK3, KCNN3, KCTD12, KDM3A, KDM5B, KDM7A, KHNYN, KIAA0319L, KIAA0513, KIAA1614, KIAA1671, KIFC2, KIT, KLF10, KLF13, KLF2, KLF4, KLF6, KLF9, KLHDC8B, KLHL24, KLHL3, KLHL5, KLHL6, KMT2E, LAMA4, LAMA5, LAMB2, LAMC1, LAMP2, LANCL1, LCA5, LDB2, LENG8, LEPR, LIMS1, LIMS2, LIPG, LMBR1, LMBR1L, LPAR6, LPP, LRBA, LRIG1, LRP1, LRP10, LRP5, LRRC1, LRRC75A, LTA4H, LTBP1, LXN, LYST, MACF1, MAFF, MAGED2, MAN1B1, MAN2C1, MANBA, MAP3K1, MAP3K12, MAPK11, MAPK8IP3, MARCHF2, MARCHF7, MARK4, MBD5, MDFI, MEDAG, MEF2A, MEGF6, MEGF8, MFSD6, MGAT4A, MGAT4B, MGP, MIB1, MICAL1, MID2, MIF4GD, MIMS2, MINK1, MKNK2, MMP1, MMP10, MMP14, MMP2, MMRN1, MMRN2, MN1, MPDZ, MPG, MRC2, MROH1, MTHFR, MTMR11, MTURN, MVP, MXD4, MYO10, MYO15B, MYO1D, MYO6, MYZAP, NAMPT, NBAS, NBEA, NBEAL2, NBR1, NCKAP1, NDRG1, NDRG4, NEK9, NFAT5, NFATC4, NFKB2, NFKBIA, NFKBIZ, NHSL3, NID1, NIPAL3, NISCH, NKTR, NLRP1, NMRK1, NOA1, NOL4L, NOS3, NOTCH4, NOX4, NPDC1, NPR1, NQO1, NR2F2, NRBP2, NREP, NRP2, NSMF, NUAK1, NUAK2, NUDT4, NYNRIN, OAZ2, OGT, OMA1, OPLAH, OPN3, OSBPL10, OSBPL5, P4HA3, PACS2, PALD1, PALM, PAM, PAN2, PANX2, PARD3B, PATJ, PBX2, PBXIP1, PCBP4, PCDH12, PCMTD1, PDE2A, PDE3A, PDE4B, PDK4, PEAK1, PECAM1, PELI1, PELI2, PER1, PERP, PGAP1, PGBD4, PGF, PGGHG, PHF21A, PHLDB1, PIEZO2, PIK3C3, PINK1, PJA2, PKHD1L1, PLA2G4A, PLA2G4C, PLA2R1, PLCD3, PLD1, PLD2, PLEK2, PLEKHG5, PLK2, PLPP3, PLPPR2, PLS3, PLTP, PLVAP, PLXNA1, PLXNA3, PLXNB1, PLXND1, PMCH, PNPLA6, PNRC1, PODXL, POLI, PPA2, PPARA, PPCS, PPFIBP1, PPM1F, PPM1M, PRCP, PRDM11, PRKAR1B, PRMT2IP, PROS1, PROX1, PRPF40B, PSAP, PSORS1C1, PTGR1, PTGR3, PTGS1, PTGS2, PTK7, PTPRK, PTPRM, PTPRS, PXDN, QSOX1, R3HDM2, RAB13, RAB31, RAB3D, RAB6C, RAI14, RALA, RAPGEF4, RAPGEF5, RASD1, RB1CC1, RBM5, RBMS2, RCN1, RELB, RESF1, RFK, RFTN2, RGL1, RGL2, RGMB, RGS20, RGS5, RHBDF1, RHBDF2, RHOBTB1, RHOJ, RHPN1, RICTOR, RIN2, RNF130, RNF213, RNF215, RORA, RPL10, RPL15, RPP25, RPS6KA2, RPS6KA5, RRM2B, RTKN, RWDD2A, RXRB, S100A6, SALL2, SAMD14, SARAF, SASH1, SAT1, SBF2, SCAMP5, SCARB2, SCN9A, SDCBP2, SEC31B, SEMA6A, SENP7, SEPTIN9, SERINC1, SERINC3, SERPINB1, SETBP1, SFXN3, SGIP1, SGSM1, SGSM2, SH2B3, SH3PXD2A, SHANK3, SHC1, SHC2, SHFL, SHISA2, SIDT2, SIN3B, SIPA1L2, SKIC3, SKIL, SLC1A1, SLC25A37, SLC27A3, SLC2A3, SLC30A1, SLC37A1, SLC38A2, SLC39A11, SLC39A13, SLC44A1, SLC4A7, SLC6A6, SLC7A11, SLC7A2, SLC9A9, SLCO2A1, SLFN5, SLIT3, SMARCA1, SMIM14, SNED1, SNX33, SOCS5, SPAG9, SPARC, SPATA20, SPHK1, SPNS2, SPRY2, SPTBN1, SQSTM1, SRPX2, SSH2, ST8SIA6, STARD8, STAT6, STC1, STING1, STK36, STXBP3, SULT1C4, SUSD6, SYBU, SYNE1, SYNE3, SYNGR2, SYNJ2, SYNPO, SYT11, TANC2, TAX1BP1, TBC1D15, TBC1D16, TBC1D8, TBCK, TCF25, TCF4, TCP11L2, TECPR1, TEK, TEP1, TFPI, TFPI2, TGFB1I1, TGFBR2, THBD, THBS3, THSD4, TIE1, TIMP2, TIPARP, TIPE3, TK2, TLE2, TMC6, TMEM132A, TMEM134, TMEM219, TMEM255B, TMEM256, TMEM44, TMEM63A, TMEM65, TMOD2, TMSB4X, TNFAIP1, TNFAIP2, TNFRSF10B, TNFRSF10D, TNFRSF14, TNFRSF25, TNFSF10, TNFSF15, TNIP1, TNK2, TNKS, TNS1, TNS3, TP53I11, TRANK1, TRIM13, TRPM4, TSC2, TSC22D1, TSC22D3, TSHZ1, TSPAN15, TSPAN31, TSPAN5, TSPAN6, TSPAN9, TTC14, TTC3, TTLL3, TTYH3, TUBGCP6, TUT7, UBA52, UBE2H, UBE2L6, UBLCP1, UBXN6, UFL1, UHRF2, UNC5B, USP31, USP34, USP53, VAMP3, VGLL4, VIM, VIPR1, VPS13C, VPS37B, VWA5A, VWF, WDR19, WDR26, WDR27, WDR41, WFS1, WIPI1, WSCD1, WWC3, WWTR1, XPNPEP1, XYLT1, YPEL5, ZBTB38, ZBTB4, ZBTB41, ZC3H6, ZCCHC7, ZDBF2, ZDHHC1, ZDHHC14, ZDHHC2, ZDHHC21, ZDHHC24, ZER1, ZFP36L1, ZFP36L2, ZFP90, ZKSCAN1, ZMAT1, ZMAT3, ZMYM2, ZNF181, ZNF25, ZNF251, ZNF277, ZNF33A, ZNF354A, ZNF449, ZNF467, ZNF469, ZNF496, ZNF516, ZNF697, ZNF717, ZNF792, ZNF862, ZSWIM4, ZSWIM6, ZSWIM8

Column: 41598_2021_81933_MOESM3_ESM.xlsx-DE_genes_-_upregulated-Unnamed_2
Caption: Supplementary Table 1
Genes (823): ABCA7, ABCG1, ABRAXAS1, ACADVL, ACE, ACKR3, ACP5, ACSF2, ACSS2, ACVRL1, ADA, ADAM19, ADAMTS1, ADAMTS4, ADAMTS7, ADAMTS9, ADCY4, ADD3, ADGRA2, ADGRL1, ADGRL4, AFAP1L1, AFDN, AFMID, AGRN, AHNAK2, AHRR, AK3, AKT3, ALDH1A1, ALDH2, ANGEL1, ANGPTL4, ANKRA2, ANKRD10, ANKRD28, ANPEP, ANTXR1, APOLD1, APP, ARAP1, ARF5, ARFIP1, ARHGAP27, ARHGAP28, ARHGEF17, ARHGEF40, ARL10, ARL4A, ARRB1, ARRDC2, ARRDC3, ARSA, ARSD, ASAP3, ATG16L2, ATM, ATP13A2, ATP6V0A1, ATP7B, ATP8B2, ATRAID, ATXN1, B2M, BAALC, BACE2, BBS2, BBS9, BCAS3, BCAT1, BCL6B, BHLHE40, BLTP1, BMERB1, BMF, BNIP3L, BRWD1, BST2, BTG1, BTG2, C1RL, CA8, CALCOCO1, CALCRL, CAMK2D, CAPN5, CAPRIN2, CARD10, CARD8, CBLB, CCDC191, CCDC9B, CCL2, CCNG1, CCNI, CCNL1, CCNL2, CD109, CD276, CD63, CD9, CD93, CDC42EP3, CDC42EP5, CDH13, CDKN1A, CELSR1, CEMIP2, CEP68, CERCAM, CFAP54, CFH, CHMP5, CHP1, CHST15, CLEC14A, CLIP2, CLIP3, CLSTN3, CMIP, CMKLR1, CNOT12, CNOT6L, COL18A1, COL4A1, COL4A2, COL4A5, COL5A2, COL6A1, CORO1B, COX5B, CPD, CPEB2, CPNE5, CPNE8, CPT1C, CPXM2, CREBRF, CRIP2, CRTAP, CRYL1, CSF2RB, CSRNP1, CTBS, CTIF, CTSB, CTSF, CUL7, CUL9, CXCR4, CXXC5, CXorf38, CYP1A1, CYRIA, DAAM1, DCAF10, DCBLD1, DCHS1, DDAH2, DDIT4, DDR1, DDX17, DDX39B, DEAF1, DENND3, DENND4C, DGKA, DGKH, DGLUCY, DHX32, DIAPH2, DISC1, DKK3, DLG4, DLL1, DMTF1, DNAH1, DNAJC18, DNHD1, DNMBP, DOCK4, DOCK6, DUSP1, DUSP10, DUSP4, DUSP5, DYM, DYNC2LI1, DYSF, ECPAS, EDC3, EDIL3, EEF1A1, EEF2, EEIG1, EFEMP2, EGFL7, EGFR, EGR1, EIF3E, EIF4A2, ELK3, EML1, EML3, ENDOV, ENTPD1, EPS15, EPS8L2, ERMP1, ERN1, ESYT2, ETS1, EXOC4, EXT2, EZH1, F11R, F2RL3, FAM131A, FAM171B, FAM174B, FAM78A, FAM8A1, FBN1, FBXL17, FBXL20, FBXO38, FCGRT, FCHO2, FCHSD1, FGD6, FHIP2A, FHL1, FIGNL2, FKBP1A, FKBP8, FMNL3, FN1, FNDC3A, FNDC4, FOS, FOSL2, FRMD6, FRY, FSCN1, FTL, FYCO1, GAA, GABBR1, GABRE, GALNS, GALNT1, GAS6, GBA2, GBP2, GCOM1, GGA3, GLI4, GLIS2, GLS, GNG11, GNS, GPR162, GRAMD1A, GRK5, GRN, GSN, H6PD, HADHB, HBP1, HDAC5, HEBP2, HECA, HECW2, HEXA, HEY1, HGF, HGSNAT, HID1, HIF3A, HIP1R, HIVEP2, HLA-A, HLA-B, HLA-E, HLX, HMCN1, HOOK3, HSD17B14, HSD3B7, HSPG2, HTRA1, HTT, HYAL2, ICA1, ICAM1, IDS, IER2, IER3, IFNGR1, IFT43, IGBP1, IGF2R, IGFBP7, IL32, IL33, IL4R, IL6ST, INPP5D, INTS8, IRF2BPL, IRF6, ISG20, ITFG1, ITGA10, ITGA11, ITGA2, ITGAV, ITGB4, ITPKB, ITPRID2, ITPRIP, IVNS1ABP, JAM3, JMY, JUNB, JUND, JUP, KALRN, KANK3, KCNN3, KCTD12, KDM3A, KDM5B, KDM7A, KHNYN, KIAA0319L, KIAA0513, KIAA1614, KIAA1671, KIFC2, KIT, KLF10, KLF13, KLF2, KLF4, KLF6, KLF9, KLHDC8B, KLHL24, KLHL3, KLHL5, KLHL6, KMT2E, LAMA4, LAMA5, LAMB2, LAMC1, LAMP2, LANCL1, LCA5, LDB2, LENG8, LEPR, LIMS1, LIMS2, LIPG, LMBR1, LMBR1L, LPAR6, LPP, LRBA, LRIG1, LRP1, LRP10, LRP5, LRRC1, LRRC75A, LTA4H, LTBP1, LXN, LYST, MACF1, MAFF, MAGED2, MAN1B1, MAN2C1, MANBA, MAP3K1, MAP3K12, MAPK11, MAPK8IP3, MARCHF2, MARCHF7, MARK4, MBD5, MDFI, MEDAG, MEF2A, MEGF6, MEGF8, MFSD6, MGAT4A, MGAT4B, MGP, MIB1, MICAL1, MID2, MIF4GD, MIMS2, MINK1, MKNK2, MMP1, MMP10, MMP14, MMP2, MMRN1, MMRN2, MN1, MPDZ, MPG, MRC2, MROH1, MT-CO1, MTHFR, MTMR11, MTURN, MVP, MXD4, MYO10, MYO15B, MYO1D, MYO6, MYZAP, NAMPT, NBAS, NBEA, NBEAL2, NBR1, NCKAP1, NDRG1, NDRG4, NEK9, NFAT5, NFATC4, NFKB2, NFKBIA, NFKBIZ, NHSL3, NID1, NIPAL3, NISCH, NKTR, NLRP1, NMRK1, NOA1, NOL4L, NOS3, NOTCH4, NOX4, NPDC1, NPR1, NQO1, NR2F2, NRBP2, NREP, NRP2, NSMF, NUAK1, NUAK2, NUDT4, NYNRIN, OAZ2, OGT, OMA1, OPLAH, OPN3, OSBPL10, OSBPL5, P4HA3, PACS2, PALD1, PALM, PAM, PAN2, PANX2, PARD3B, PATJ, PBX2, PBXIP1, PCBP4, PCDH12, PCMTD1, PDE2A, PDE3A, PDE4B, PDK4, PEAK1, PECAM1, PELI1, PELI2, PER1, PERP, PGAP1, PGBD4, PGF, PGGHG, PHF21A, PHLDB1, PIEZO2, PIK3C3, PINK1, PJA2, PKHD1L1, PLA2G4A, PLA2G4C, PLA2R1, PLCD3, PLD1, PLD2, PLEK2, PLEKHG5, PLK2, PLPP3, PLPPR2, PLS3, PLTP, PLVAP, PLXNA1, PLXNA3, PLXNB1, PLXND1, PMCH, PNPLA6, PNRC1, PODXL, POLI, PPA2, PPARA, PPCS, PPFIBP1, PPM1F, PPM1M, PRCP, PRDM11, PRKAR1B, PRMT2IP, PROS1, PROX1, PRPF40B, PSAP, PSORS1C1, PTGR1, PTGR3, PTGS1, PTGS2, PTK7, PTPRK, PTPRM, PTPRS, PXDN, QSOX1, R3HDM2, RAB13, RAB31, RAB3D, RAB6C, RAI14, RALA, RAPGEF4, RAPGEF5, RASD1, RB1CC1, RBM5, RBMS2, RCN1, RELB, RESF1, RFK, RFTN2, RGL1, RGL2, RGMB, RGS20, RGS5, RHBDF1, RHBDF2, RHOBTB1, RHOJ, RHPN1, RICTOR, RIN2, RNF130, RNF213, RNF215, RORA, RPL10, RPL15, RPP25, RPS6KA2, RPS6KA5, RRM2B, RTKN, RWDD2A, RXRB, S100A6, SALL2, SAMD14, SARAF, SASH1, SAT1, SBF2, SCAMP5, SCARB2, SCN9A, SDCBP2, SEC31B, SEMA6A, SENP7, SERINC1, SERINC3, SERPINB1, SETBP1, SFXN3, SGIP1, SGSM1, SGSM2, SH2B3, SH3PXD2A, SHANK3, SHC1, SHC2, SHFL, SHISA2, SIDT2, SIN3B, SIPA1L2, SKIC3, SKIL, SLC1A1, SLC25A37, SLC27A3, SLC2A3, SLC30A1, SLC37A1, SLC38A2, SLC39A11, SLC39A13, SLC44A1, SLC4A7, SLC6A6, SLC7A11, SLC7A2, SLC9A9, SLCO2A1, SLFN5, SLIT3, SMARCA1, SMIM14, SNED1, SNX33, SOCS5, SPAG9, SPARC, SPATA20, SPHK1, SPNS2, SPRY2, SPTBN1, SQSTM1, SRPX2, SSH2, ST8SIA6, STARD8, STAT6, STC1, STING1, STK36, STXBP3, SULT1C4, SUSD6, SYBU, SYNE1, SYNE3, SYNGR2, SYNJ2, SYNPO, SYT11, TANC2, TAX1BP1, TBC1D15, TBC1D16, TBC1D8, TBCK, TCF25, TCF4, TCP11L2, TECPR1, TEK, TEP1, TFPI, TFPI2, TGFB1I1, TGFBR2, THBD, THBS3, THSD4, TIE1, TIMP2, TIPARP, TIPE3, TK2, TLE2, TMC6, TMEM132A, TMEM134, TMEM219, TMEM255B, TMEM256, TMEM44, TMEM63A, TMEM65, TMOD2, TMSB4X, TNFAIP1, TNFAIP2, TNFRSF10B, TNFRSF10D, TNFRSF14, TNFRSF25, TNFSF10, TNFSF15, TNIP1, TNK2, TNKS, TNS1, TNS3, TP53I11, TRANK1, TRIM13, TRPM4, TSC2, TSC22D1, TSC22D3, TSHZ1, TSPAN15, TSPAN31, TSPAN5, TSPAN6, TSPAN9, TTC14, TTC3, TTLL3, TTYH3, TUBGCP6, TUT7, UBA52, UBE2H, UBE2L6, UBLCP1, UBXN6, UFL1, UHRF2, UNC5B, USP31, USP34, USP53, VAMP3, VGLL4, VIM, VIPR1, VPS13C, VPS37B, VWA5A, VWF, WDR19, WDR26, WDR27, WDR41, WFS1, WIPI1, WSCD1, WWC3, WWTR1, XPNPEP1, XYLT1, YPEL5, ZBTB38, ZBTB4, ZBTB41, ZC3H6, ZCCHC7, ZDBF2, ZDHHC1, ZDHHC14, ZDHHC2, ZDHHC21, ZDHHC24, ZER1, ZFP36L1, ZFP36L2, ZFP90, ZKSCAN1, ZMAT1, ZMAT3, ZMYM2, ZNF181, ZNF25, ZNF251, ZNF277, ZNF33A, ZNF354A, ZNF449, ZNF467, ZNF469, ZNF496, ZNF516, ZNF697, ZNF717, ZNF792, ZNF862, ZSWIM4, ZSWIM6, ZSWIM8

Column: 41598_2021_81933_MOESM3_ESM.xlsx-DE_genes_-_downregulated-Unnamed_1
Caption: Supplementary Table 1
Genes (1111): AARS1, AATF, ABCE1, ABCF1, ABHD2, ACACA, ACER3, ACTB, ACTN4, ADI1, AFAP1, AFG2A, AFG3L2, AGPAT5, AHSA1, AIMP2, AIRIM, AK5, AKAP12, ALCAM, ALKBH8, ALYREF, AMD1, ANAPC1, ANGPT2, ANKFY1, ANKRD1, ANKRD40, ANLN, ANP32B, ANP32E, ANXA1, ANXA3, AP1M1, APOBEC3B, ARHGAP11A, ARHGAP18, ARHGAP23, ARHGAP24, ARHGDIA, ARHGDIB, ARID1A, ARL6IP1, ARL6IP6, ARMC6, ASF1B, ASPM, ATAD2, ATAD3A, ATAD5, ATF5, ATP2A2, ATRIP, AUNIP, AURKA, AURKB, B4GALT5, B4GALT6, BAG3, BARD1, BAZ1B, BCAR1, BCCIP, BDP1, BIRC5, BLM, BMP2, BMP4, BMS1, BOP1, BORA, BRCA1, BRCA2, BRD4, BRD8, BRIP1, BRIX1, BUB1, BUB1B, BUB3, BUD31, C18orf54, C1QBP, C1orf174, C21orf58, C4orf46, C5orf34, CABLES1, CACYBP, CAD, CALR, CANT1, CAPRIN1, CASP2, CAV1, CAVIN2, CBFB, CBR3, CBX1, CBX5, CCAR1, CCDC137, CCDC138, CCDC14, CCDC15, CCDC18, CCDC47, CCDC77, CCDC86, CCNA2, CCNB1, CCNB2, CCNE2, CCNF, CCP110, CCSAP, CCT2, CCT3, CCT5, CCT6A, CCT7, CD55, CDC123, CDC20, CDC25A, CDC25B, CDC25C, CDC27, CDC42EP1, CDC45, CDC5L, CDC6, CDC7, CDCA2, CDCA3, CDCA4, CDCA5, CDCA7, CDCA7L, CDCA8, CDK1, CDK12, CDK2, CDK2AP2, CDK4, CDK5RAP2, CDKN2C, CDKN3, CDT1, CENPA, CENPE, CENPF, CENPI, CENPK, CENPL, CENPM, CENPN, CENPO, CENPP, CENPU, CENPW, CEP128, CEP152, CEP55, CEP78, CEP89, CFAP20, CHAC2, CHAF1A, CHAF1B, CHCHD3, CHEK1, CHERP, CHML, CHORDC1, CHRAC1, CHTF18, CIP2A, CIT, CKAP2, CKAP2L, CKAP5, CKS2, CLDN11, CLINT1, CLK1, CLPB, CLPTM1L, CLSPN, CLTB, CLUH, CMC2, CMSS1, CMTM1, CNN3, CNOT3, CNTRL, CNTROB, COPS3, COTL1, COX5A, CPAP, CREBBP, CRIM1, CRKL, CRNKL1, CS, CSE1L, CSRP1, CTCF, CTNNAL1, CTPS1, CXCL1, CXCL8, CYCS, DAG1, DARS2, DAZAP1, DBF4, DBF4B, DCAF1, DCBLD2, DCK, DCLRE1B, DCP2, DDA1, DDAH1, DDIAS, DDR2, DDX1, DDX19A, DDX21, DDX23, DDX39A, DDX3X, DDX46, DEK, DEPDC1, DEPDC1B, DESI1, DGCR8, DHCR24, DHRS3, DHX15, DHX16, DHX30, DHX33, DHX37, DHX9, DIAPH1, DIAPH3, DIDO1, DKC1, DKK1, DLAT, DLGAP5, DNA2, DNAJA1, DNAJB1, DNAJB11, DNAJC11, DNAJC3, DNAJC9, DNMT1, DNMT3B, DNTTIP2, DPF3, DPM1, DSCC1, DSN1, DTL, DTYMK, DUT, DYNC2I2, E2F1, E2F4, E2F8, EBNA1BP2, ECI2, ECT2, EDN1, EEA1, EEFSEC, EFEMP1, EFHD2, EFNB1, EHD4, EIF1AX, EIF3A, EIF3B, EIF3J, EIF4A3, EIF4G1, EIF4G2, EIF5, EIF5A, EIF5B, ELAC2, ELAVL1, ELMOD1, ELOA, ELOVL6, EME1, ENC1, ENG, ENO1, EPB41L2, ERCC6L, ERI1, ESCO2, ESF1, ESM1, ESPL1, EVI2B, EWSR1, EXO1, EXOSC10, EXOSC2, EXOSC8, EZH2, EZR, FAM111A, FAM111B, FAM168B, FAM216A, FANCA, FANCD2, FANCI, FANCM, FARSA, FARSB, FASN, FBL, FBXO43, FBXO5, FEM1A, FEN1, FGFRL1, FIGNL1, FIRRM, FKBP4, FKBP5, FOXM1, FRMD3, FTSJ3, FUBP1, FUS, FUT8, FZD4, G2E3, G3BP1, GARS1, GAS2L3, GATA2, GATAD2A, GEN1, GGH, GINS1, GINS2, GINS3, GINS4, GJC1, GMNN, GNL3, GOLIM4, GOLM1, GPD2, GPR4, GPRC5A, GPSM2, GPX4, GPX8, GRPEL1, GRWD1, GSPT1, GSTCD, GTF3A, GTF3C5, GTF3C6, GTPBP4, GTSE1, GXYLT1, H1-1, H1-10, H1-2, H1-3, H1-4, H1-5, H2AC11, H2AC12, H2AC13, H2AC14, H2AC15, H2AC16, H2AC20, H2AC21, H2AC4, H2AC6, H2AC8, H2AX, H2AZ1, H2AZ2, H2BC10, H2BC11, H2BC12, H2BC13, H2BC14, H2BC15, H2BC17, H2BC18, H2BC21, H2BC3, H2BC4, H2BC5, H2BC6, H2BC7, H2BC8, H2BC9, H3C1, H3C10, H3C11, H3C12, H3C6, H3C7, H3C8, H4C1, H4C11, H4C13, H4C2, H4C3, H4C4, H4C6, H4C8, H4C9, HAS3, HASPIN, HAT1, HAUS6, HAUS8, HCCS, HCFC1, HDGF, HEATR1, HELB, HELLS, HELZ, HHIP, HJURP, HMGA1, HMGB2, HMGB3, HMGN2, HMMR, HNRNPA1L3, HNRNPA2B1, HNRNPAB, HNRNPD, HNRNPDL, HNRNPF, HNRNPH1, HNRNPH3, HNRNPK, HNRNPM, HNRNPR, HNRNPUL1, HOXA7, HROB, HSP90AA1, HSP90AB1, HSP90B1, HSPA4, HSPA5, HSPA8, HSPA9, HSPD1, HSPH1, HTATSF1, HTR1B, HYOU1, IARS1, ICMT, ID3, IFRD2, IK, IL33R, ILF2, ILF3, IMPDH2, INCENP, IPO5, IPO9, IPPK, IQGAP3, ISG20L2, ITGB3, ITSN1, IWS1, JPT1, JPT2, JUN, KANK1, KBTBD8, KHDRBS1, KHSRP, KIAA0586, KIF11, KIF14, KIF15, KIF18A, KIF18B, KIF20A, KIF20B, KIF22, KIF23, KIF24, KIF2C, KIF4A, KIF4B, KIF5B, KIFC1, KMT2D, KMT5A, KNL1, KNSTRN, KNTC1, KPNA2, KPNB1, KRT18, KRT7, KRT80, LAMA3, LARP1, LARP4, LBR, LDHA, LHFPL2, LIG1, LIN54, LIN9, LMNB1, LMNB2, LONP1, LOX, LPCAT1, LRP8, LRR1, LRRC45, LRRC59, LRRFIP1, LRRFIP2, LSM4, LYAR, MACO1, MAD2L1, MAGOHB, MAK16, MALL, MANF, MAP1B, MAP2K6, MAP4K4, MAP7D1, MAPK1IP1L, MAPRE1, MARS1, MASTL, MBOAT7, MCL1, MCM10, MCM2, MCM3, MCM4, MCM5, MCM6, MCM7, MCM8, MDC1, MDN1, MED1, MELK, MEOX2, MEPCE, MESD, MEST, MET, METTL1, METTL13, MFAP1, MICALL1, MIS18BP1, MKI67, MLEC, MLKL, MMS22L, MON1A, MPHOSPH9, MPRIP, MRE11, MRPL17, MRPL18, MRPL50, MRPS34, MRPS9, MRTO4, MSANTD7, MSH6, MTBP, MTCL2, MTFR2, MTHFD1, MTHFD2, MYBBP1A, MYBL1, MYBL2, MYCBP, MYO19, MYOF, MZT1, NAA15, NAA50, NACC1, NANS, NAP1L4, NARS1, NASP, NAT10, NAV2, NCAPD2, NCAPD3, NCAPG, NCAPG2, NCAPH, NCAPH2, NCEH1, NCLN, NCOA5, NDC1, NDC80, NDE1, NDUFA6, NDUFB9, NEIL3, NEK2, NEMP1, NES, NET1, NETO2, NF2, NFYC, NHP2, NIFK, NIP7, NLGN1, NME1, NMT2, NOC2L, NOL10, NOL11, NOL6, NOL7, NOL9, NOLC1, NONO, NOP14, NOP16, NOP56, NOP58, NPLOC4, NPM1, NR2F1, NR5A2, NRG1, NRGN, NSD2, NSUN2, NT5DC3, NUCKS1, NUCLEOLIN, NUDC, NUDT15, NUDT21, NUF2, NUP107, NUP153, NUP155, NUP188, NUP205, NUP214, NUP42, NUP50, NUP58, NUP62, NUP85, NUP88, NUP93, NUP98, NUSAP1, NUTF2, OAS3, ODC1, ODF2, ORC1, ORC6, OXCT1, PA2G4, PABIR2, PACSIN2, PAF1, PAICS, PARP1, PARP2, PARPBP, PBK, PBRM1, PCBD1, PCLAF, PCNA, PCNT, PDAP1, PDCD11, PDCD5, PDE7B, PEA15, PEG10, PELP1, PFAS, PFDN2, PFN1, PHACTR2, PHACTR4, PHAX, PHF19, PHF5A, PHGDH, PHIP, PHLDB2, PIF1, PIMREG, PIN1, PITHD1, PKM, PKP4, PLAT, PLEKHA6, PLK1, PLK4, PLOD2, PMM2, PNN, PNO1, PNPT1, POC1A, POGLUT3, POLA1, POLD1, POLD2, POLD3, POLE, POLE2, POLE3, POLQ, POLR1A, POLR1G, POLR2I, POLR2L, POLR3H, POLR3K, POM121, POM121C, POP1, POP7, PPIB, PPID, PPIF, PPIL1, PPM1G, PPP2CA, PPP5C, PRCC, PRKDC, PRMT5, PRNP, PROSER1, PRPF19, PRPF3, PRPF31, PRPF40A, PRPF6, PRPF8, PRPS1, PRR11, PRRC2A, PRRC2C, PSAT1, PSIP1, PSMA5, PSMC3, PSMC3IP, PSMC4, PSMC5, PSMD1, PSMD11, PSMD12, PSMD14, PSMD2, PSME3, PSPC1, PSPH, PSRC1, PTBP1, PTGES3, PTMA, PTPN1, PTPN11, PTTG1, PTX3, PUF60, PUM3, PVR, QRICH1, QTRT2, RAB11FIP3, RAB35, RAB7A, RAB8A, RACGAP1, RAD1, RAD18, RAD21, RAD51AP1, RAD54L, RAN, RANBP1, RANGAP1, RARB, RBL1, RBM12, RBM14, RBM17, RBM25, RBM28, RBMX, RCC1, RCC2, RECQL4, REXO4, RFC2, RFC3, RFC4, RFC5, RFLNB, RFWD3, RGS4, RHNO1, RIF1, RMI1, RMI2, RND3, RNF144B, RNF168, RNF26, RNF4, RNPS1, RPA1, RPA2, RPL22L1, RPL7L1, RRBP1, RRM1, RRM2, RRP36, RRS1, RTKN2, RTTN, RUVBL2, S1PR3, SACK1D, SAE1, SAFB, SAFB2, SAP130, SAPCD2, SART1, SASS6, SBDS, SCARB1, SCD, SCN5A, SELENOI, SEPHS1, SERBP1, SERPIND1, SERPINH1, SET, SF1, SF3A1, SF3A2, SF3A3, SF3B2, SF3B3, SFPQ, SGO1, SGO2, SGTA, SH3GL1, SHCBP1, SIGMAR1, SKA1, SKA2, SKA3, SKP2, SLC1A5, SLC25A24, SLC2A4RG, SLC35F2, SLC35F6, SLC38A1, SLF1, SLIRP, SLIT2, SLTM, SMAD3, SMARCA4, SMARCC1, SMC1A, SMC2, SMC3, SMC4, SMPD4, SMS, SNRNP40, SNRNP70, SNRPC, SNRPD1, SNRPD3, SNRPG, SNX5, SP2, SPAG1, SPAG5, SPATS2L, SPC24, SPC25, SPDL1, SPEN, SPINDOC, SREBF1, SRM, SRRM1, SRRT, SRSF10, SRSF2, SRSF3, SRSF4, SSR1, SSRP1, SSU72, STAG1, STEAP1, STEAP1B, STIL, STIP1, STK17A, STMN1, SUGT1, SULF2, SULT1B1, SULT1E1, SUPT16H, SUPT6H, SURF6, SUV39H1, SUV39H2, SUZ12, SYNCRIP, TACC3, TAF15, TARS1, TASOR2, TCERG1, TCF19, TCOF1, TCP1, TEDC1, TENT4A, TEX10, TEX15, TFAM, TFDP1, TFRC, TGM2, TGS1, THOP1, THRAP3, TICRR, TIMCC, TIMELESS, TIMM23B, TINAGL1, TIPIN, TK1, TLR4, TMEM109, TMEM11, TMEM154, TMEM184C, TMEM237, TMEM88, TMPO, TMX1, TNFSF18, TNIK, TNRC6A, TOMM40, TONSL, TOP1, TOP2A, TOPBP1, TPM2, TPM3, TPR, TPX2, TRA2B, TRAM2, TRAP1, TRIM28, TRIM59, TRIP13, TRIR, TROAP, TSR1, TTF2, TTK, TTLL4, TTLL5, TUBA1B, TUBA1C, TUBB, TUBB4B, TUBB6, TUBG1, TUBGCP5, TXNDC5, TXNRD1, TYMS, U2AF2, U2SURP, UBAP2, UBAP2L, UBB, UBE2C, UBE2G2, UBE2I, UBE2J1, UBE2K, UBE2L3, UBE2N, UBE2S, UBE2T, UBE2V2, UBP1, UBR7, UBTF, UHRF1, UMPS, UPF1, UPF2, UQCC2, USP1, USP48, UTP14A, UTP15, UTP20, UTP3, UXS1, VAPB, VBP1, VEGFC, VGLL3, VRK1, WARS1, WBP11, WDFY4, WDHD1, WDR4, WDR43, WDR62, WDR76, WEE1, WRAP53, XPO1, XRCC2, XRCC5, XRCC6, YARS1, YLPM1, YWHAG, YWHAH, ZBTB2, ZC3H18, ZC3H4, ZCCHC2, ZGRF1, ZNF326, ZNF367, ZNF438, ZNF714, ZNF850, ZWILCH, ZWINT, ZYX

Column: 41598_2021_81933_MOESM3_ESM.xlsx-DE_genes_-_downregulated-Unnamed_2
Caption: Supplementary Table 1
Genes (1106): AARS1, AATF, ABCE1, ABCF1, ABHD2, ACACA, ACER3, ACTB, ACTN4, ADI1, AFAP1, AFG2A, AFG3L2, AGPAT5, AHSA1, AIMP2, AIRIM, AK5, AKAP12, ALCAM, ALKBH8, ALYREF, AMD1, ANAPC1, ANGPT2, ANKFY1, ANKRD1, ANKRD40, ANLN, ANP32B, ANP32E, ANXA1, ANXA3, AP1M1, APOBEC3B, ARHGAP11A, ARHGAP18, ARHGAP23, ARHGAP24, ARHGDIA, ARHGDIB, ARID1A, ARL6IP1, ARL6IP6, ARMC6, ASF1B, ASPM, ATAD2, ATAD3A, ATAD5, ATF5, ATP2A2, ATRIP, AUNIP, AURKA, AURKB, B4GALT5, B4GALT6, BAG3, BARD1, BAZ1B, BCAR1, BCCIP, BDP1, BIRC5, BLM, BMP2, BMP4, BMS1, BOP1, BORA, BRCA1, BRCA2, BRD4, BRD8, BRIP1, BRIX1, BUB1, BUB1B, BUB3, BUD31, C18orf54, C1QBP, C1orf174, C21orf58, C4orf46, C5orf34, CABLES1, CACYBP, CAD, CALR, CANT1, CAPRIN1, CASP2, CAV1, CAVIN2, CBFB, CBR3, CBX1, CBX5, CCAR1, CCDC137, CCDC138, CCDC14, CCDC15, CCDC18, CCDC47, CCDC77, CCDC86, CCNA2, CCNB1, CCNB2, CCNE2, CCNF, CCP110, CCSAP, CCT2, CCT3, CCT5, CCT6A, CCT7, CD55, CDC123, CDC20, CDC25A, CDC25B, CDC25C, CDC27, CDC42EP1, CDC45, CDC5L, CDC6, CDC7, CDCA2, CDCA3, CDCA4, CDCA5, CDCA7, CDCA7L, CDCA8, CDK1, CDK12, CDK2, CDK2AP2, CDK4, CDK5RAP2, CDKN2C, CDKN3, CDT1, CENPA, CENPE, CENPF, CENPI, CENPK, CENPL, CENPM, CENPN, CENPO, CENPP, CENPU, CENPW, CEP128, CEP152, CEP55, CEP78, CEP89, CFAP20, CHAC2, CHAF1A, CHAF1B, CHCHD3, CHEK1, CHERP, CHML, CHORDC1, CHRAC1, CHTF18, CIP2A, CIT, CKAP2, CKAP2L, CKAP5, CKS2, CLDN11, CLINT1, CLK1, CLPB, CLPTM1L, CLSPN, CLTB, CLUH, CMC2, CMSS1, CMTM1, CNN3, CNOT3, CNTRL, CNTROB, COPS3, COTL1, COX5A, CPAP, CREBBP, CRIM1, CRKL, CRNKL1, CS, CSE1L, CSRP1, CTCF, CTNNAL1, CTPS1, CXCL1, CXCL8, CYCS, DAG1, DARS2, DAZAP1, DBF4, DBF4B, DCAF1, DCBLD2, DCK, DCLRE1B, DCP2, DDA1, DDAH1, DDIAS, DDR2, DDX1, DDX19A, DDX21, DDX23, DDX39A, DDX3X, DDX46, DEK, DEPDC1, DEPDC1B, DESI1, DGCR8, DHCR24, DHRS3, DHX15, DHX16, DHX30, DHX33, DHX37, DHX9, DIAPH1, DIAPH3, DIDO1, DKC1, DKK1, DLAT, DLGAP5, DNA2, DNAJA1, DNAJB1, DNAJB11, DNAJC11, DNAJC3, DNAJC9, DNMT1, DNMT3B, DNTTIP2, DPF3, DPM1, DSCC1, DSN1, DTL, DTYMK, DUT, DYNC2I2, E2F1, E2F4, E2F8, EBNA1BP2, ECI2, ECT2, EDN1, EEA1, EEFSEC, EFEMP1, EFHD2, EFNB1, EHD4, EIF1AX, EIF3A, EIF3B, EIF3J, EIF4A3, EIF4G1, EIF4G2, EIF5, EIF5A, EIF5B, ELAC2, ELAVL1, ELMOD1, ELOA, ELOVL6, EME1, ENC1, ENG, ENO1, EPB41L2, ERCC6L, ERI1, ESCO2, ESF1, ESM1, ESPL1, EVI2B, EWSR1, EXO1, EXOSC10, EXOSC2, EXOSC8, EZH2, EZR, FAM111A, FAM111B, FAM168B, FAM216A, FANCA, FANCD2, FANCI, FANCM, FARSA, FARSB, FASN, FBL, FBXO43, FBXO5, FEM1A, FEN1, FGFRL1, FIGNL1, FIRRM, FKBP4, FKBP5, FOXM1, FRMD3, FTSJ3, FUBP1, FUS, FUT8, FZD4, G2E3, G3BP1, GAS2L3, GATA2, GATAD2A, GEN1, GGH, GINS1, GINS2, GINS3, GINS4, GJC1, GMNN, GNL3, GOLIM4, GOLM1, GPD2, GPR4, GPRC5A, GPSM2, GPX4, GPX8, GRPEL1, GRWD1, GSPT1, GSTCD, GTF3A, GTF3C5, GTF3C6, GTPBP4, GTSE1, GXYLT1, H1-1, H1-10, H1-2, H1-3, H1-4, H1-5, H2AC11, H2AC12, H2AC13, H2AC14, H2AC15, H2AC16, H2AC20, H2AC21, H2AC4, H2AC6, H2AC8, H2AX, H2AZ1, H2AZ2, H2BC11, H2BC12, H2BC13, H2BC14, H2BC15, H2BC17, H2BC18, H2BC21, H2BC3, H2BC5, H2BC9, H3C1, H3C10, H3C11, H3C12, H3C2, H3C3, H3C6, H3C7, H3C8, H4C1, H4C11, H4C13, H4C2, H4C3, H4C4, H4C6, H4C8, H4C9, HAS3, HASPIN, HAT1, HAUS6, HAUS8, HCCS, HCFC1, HDGF, HEATR1, HELB, HELLS, HELZ, HHIP, HJURP, HMGA1, HMGB2, HMGB3, HMGN2, HMMR, HNRNPA1L3, HNRNPA2B1, HNRNPAB, HNRNPD, HNRNPDL, HNRNPF, HNRNPH1, HNRNPH3, HNRNPK, HNRNPM, HNRNPR, HNRNPUL1, HOXA7, HROB, HSP90AA1, HSP90AB1, HSP90B1, HSPA14, HSPA4, HSPA5, HSPA8, HSPA9, HSPD1, HSPH1, HTATSF1, HTR1B, HYOU1, IARS1, ICMT, ID3, IFRD2, IK, IL33R, ILF2, ILF3, IMPDH2, INCENP, IPO5, IPO9, IPPK, IQGAP3, ISG20L2, ITGB3, ITSN1, IWS1, JPT1, JPT2, JUN, KANK1, KBTBD8, KHDRBS1, KHSRP, KIAA0586, KIF11, KIF14, KIF15, KIF18A, KIF18B, KIF20A, KIF20B, KIF22, KIF23, KIF24, KIF2C, KIF4A, KIF4B, KIF5B, KIFC1, KMT2D, KMT5A, KNL1, KNSTRN, KNTC1, KPNA2, KPNB1, KRT18, KRT7, KRT80, LAMA3, LARP1, LARP4, LBR, LDHA, LHFPL2, LIG1, LIN54, LIN9, LMNB1, LMNB2, LONP1, LOX, LPCAT1, LRP8, LRR1, LRRC45, LRRC59, LRRFIP1, LRRFIP2, LSM4, LYAR, MACO1, MAD2L1, MAGOHB, MAK16, MALL, MANF, MAP1B, MAP2K6, MAP4K4, MAP7D1, MAPK1IP1L, MAPRE1, MASTL, MBOAT7, MCL1, MCM10, MCM2, MCM3, MCM4, MCM5, MCM6, MCM7, MCM8, MDC1, MDN1, MED1, MELK, MEOX2, MEPCE, MESD, MEST, MET, METTL1, METTL13, MFAP1, MICALL1, MIS18BP1, MKI67, MLEC, MLKL, MMS22L, MON1A, MPHOSPH9, MPRIP, MRE11, MRPL17, MRPL18, MRPL50, MRPS34, MRPS9, MRTO4, MSH6, MTBP, MTCL2, MTFR2, MTHFD1, MTHFD2, MYBBP1A, MYBL1, MYBL2, MYCBP, MYO19, MYOF, MZT1, NAA15, NAA50, NACC1, NANS, NAP1L4, NARS1, NASP, NAT10, NAV2, NCAPD2, NCAPD3, NCAPG, NCAPG2, NCAPH, NCAPH2, NCEH1, NCLN, NCOA5, NDC1, NDC80, NDE1, NDUFA6, NDUFB9, NEIL3, NEK2, NEMP1, NES, NET1, NETO2, NF2, NFYC, NHP2, NIFK, NIP7, NLGN1, NME1, NMT2, NOC2L, NOL10, NOL11, NOL6, NOL7, NOL9, NOLC1, NONO, NOP14, NOP16, NOP56, NOP58, NPLOC4, NPM1, NR2F1, NR5A2, NRG1, NRGN, NSD2, NSUN2, NT5DC3, NUCKS1, NUCLEOLIN, NUDC, NUDT15, NUDT21, NUF2, NUP107, NUP153, NUP155, NUP188, NUP205, NUP214, NUP42, NUP50, NUP58, NUP62, NUP85, NUP88, NUP93, NUP98, NUSAP1, NUTF2, OAS3, ODC1, ODF2, ORC1, ORC6, OXCT1, PA2G4, PABIR2, PACSIN2, PAF1, PAICS, PARP1, PARP2, PARPBP, PBK, PBRM1, PCBD1, PCLAF, PCNA, PCNT, PDAP1, PDCD11, PDCD5, PDE7B, PEA15, PEG10, PELP1, PFAS, PFDN2, PFN1, PHACTR2, PHACTR4, PHAX, PHF19, PHF5A, PHGDH, PHIP, PHLDB2, PIF1, PIMREG, PIN1, PITHD1, PKM, PKP4, PLAT, PLEKHA6, PLK1, PLK4, PLOD2, PMM2, PNN, PNO1, PNPT1, POC1A, POGLUT3, POLA1, POLD1, POLD2, POLD3, POLE, POLE2, POLE3, POLQ, POLR1A, POLR1G, POLR2I, POLR2L, POLR3H, POLR3K, POM121, POM121C, POP1, POP7, PPIB, PPID, PPIF, PPIL1, PPM1G, PPP2CA, PPP5C, PRCC, PRKDC, PRMT5, PRNP, PROSER1, PRPF19, PRPF3, PRPF31, PRPF40A, PRPF6, PRPF8, PRPS1, PRR11, PRRC2A, PRRC2C, PSAT1, PSIP1, PSMA5, PSMC3, PSMC3IP, PSMC4, PSMC5, PSMD1, PSMD11, PSMD12, PSMD14, PSMD2, PSME3, PSPC1, PSPH, PSRC1, PTBP1, PTGES3, PTMA, PTPN1, PTPN11, PTTG1, PTX3, PUF60, PUM3, PVR, QRICH1, QTRT2, RAB11FIP3, RAB35, RAB7A, RAB8A, RACGAP1, RAD1, RAD18, RAD21, RAD51AP1, RAD54L, RAN, RANBP1, RANGAP1, RARB, RBL1, RBM12, RBM14, RBM17, RBM25, RBM28, RBMX, RCC1, RCC2, RECQL4, REXO4, RFC2, RFC3, RFC4, RFC5, RFLNB, RFWD3, RGS4, RHNO1, RIF1, RMI1, RMI2, RND3, RNF144B, RNF168, RNF26, RNF4, RNPS1, RPA1, RPA2, RPL22L1, RPL7L1, RRBP1, RRM1, RRM2, RRP36, RRS1, RTKN2, RTTN, RUVBL2, S1PR3, SACK1D, SAE1, SAFB, SAFB2, SAP130, SAPCD2, SART1, SASS6, SBDS, SCARB1, SCD, SCN5A, SELENOI, SEPHS1, SERBP1, SERPIND1, SERPINH1, SET, SF1, SF3A1, SF3A2, SF3A3, SF3B2, SF3B3, SFPQ, SGO1, SGO2, SGTA, SH3GL1, SHCBP1, SIGMAR1, SKA1, SKA2, SKA3, SKP2, SLC1A5, SLC25A24, SLC2A4RG, SLC35F2, SLC35F6, SLC38A1, SLF1, SLIRP, SLIT2, SLTM, SMAD3, SMARCA4, SMARCC1, SMC1A, SMC2, SMC3, SMC4, SMPD4, SMS, SNRNP40, SNRNP70, SNRPC, SNRPD1, SNRPD3, SNRPG, SNX5, SP2, SPAG1, SPAG5, SPATS2L, SPC24, SPC25, SPDL1, SPEN, SPINDOC, SREBF1, SRM, SRRM1, SRRT, SRSF10, SRSF2, SRSF3, SRSF4, SSR1, SSRP1, SSU72, STAG1, STEAP1, STEAP1B, STIL, STIP1, STK17A, STMN1, SUGT1, SULF2, SULT1B1, SULT1E1, SUPT16H, SUPT6H, SURF6, SUV39H1, SUV39H2, SUZ12, SYNCRIP, TACC3, TAF15, TARS1, TASOR2, TCERG1, TCF19, TCOF1, TCP1, TEDC1, TENT4A, TEX10, TEX15, TFAM, TFDP1, TFRC, TGM2, TGS1, THOP1, THRAP3, TICRR, TIMCC, TIMELESS, TIMM23B, TINAGL1, TIPIN, TK1, TLR4, TMEM109, TMEM11, TMEM154, TMEM184C, TMEM237, TMEM88, TMPO, TMX1, TNFSF18, TNIK, TNRC6A, TOMM40, TONSL, TOP1, TOP2A, TOPBP1, TPM2, TPM3, TPR, TPX2, TRA2B, TRAM2, TRAP1, TRIM28, TRIM59, TRIP13, TRIR, TROAP, TSR1, TTF2, TTK, TTLL4, TTLL5, TUBA1B, TUBA1C, TUBB, TUBB4B, TUBB6, TUBG1, TUBGCP5, TXNDC5, TXNRD1, TYMS, U2AF2, U2SURP, UBAP2, UBAP2L, UBB, UBE2C, UBE2G2, UBE2I, UBE2J1, UBE2K, UBE2L3, UBE2N, UBE2S, UBE2T, UBE2V2, UBP1, UBR7, UBTF, UHRF1, UMPS, UPF1, UPF2, UQCC2, USP1, USP48, UTP14A, UTP15, UTP20, UTP3, UXS1, VAPB, VBP1, VEGFC, VGLL3, VRK1, WARS1, WBP11, WDFY4, WDHD1, WDR4, WDR43, WDR62, WDR76, WEE1, WRAP53, XPO1, XRCC2, XRCC5, XRCC6, YARS1, YLPM1, YWHAG, YWHAH, ZBTB2, ZC3H18, ZC3H4, ZCCHC2, ZGRF1, ZNF326, ZNF367, ZNF438, ZNF714, ZNF850, ZWILCH, ZWINT, ZYX
